Paper: PMC12236097
Source: Rummagene, which extracts columns of genes from supplementary tables. Genes are given as human symbols even where the study used another organism, and not in the table's order.

Column: v1.xml-Table_2-Protein
Genes (17): MPO FAS SERPINE1 CCL2 TNFRSF1A MMP9 TNFSF10 MMP2 TNFRSF1B CCL5 SOST MMP1 GDF15 VEGFA ICAM1 ADAMTS13 SPP1

Column: v1.xml-Table_3-Unnamed_0
Genes (19): TNFSF10 MMP7 MPO SPP1 MMP9 SOST CCL2 CCL5 MMP2 GDF15 TNFRSF1A MMP1 ADAMTS13 ICAM1 FAS IL7 SERPINE1 VEGFA TNFRSF1B
